Source: Rummagene, which extracts columns of genes from supplementary tables. Genes are given as human symbols even where the study used another organism, and not in the table's order.

Genes (1605): ABCD3, ABCE1, ABCF1, ABCF2, ABHD10, ABHD14B, ABI1, ABL1, ABLIM1, ACACA, ACADVL, ACAP2, ACAT1, ACLY, ACOT7, ACOT9, ACSL3, ACSL4, ACSL5, ACTB, ACTBL2, ACTG1, ACTN4, ACTR1A, ACTR2, ACTR3, ADAM10, ADAR, ADH1C, ADK, ADRM1, AGAP3, AGK, AGPAT4, AGPAT5, AGRN, AHNAK, AHSA1, AHSG, AIFM1, AIMP1, AIMP2, AKAP11, AKAP12, AKAP8L, AKAP9, AKR1A1, AKT1, ALCAM, ALDH18A1, ALDH1A3, ALDH1B1, ALDH3A2, ALDOC, AMY1A, AMY2A, AMY2B, ANKRD28, ANKS1A, ANKS1B, ANP32B, ANXA1, ANXA2, ANXA3, ANXA5, ANXA6, AP1G1, AP2A1, AP2A2, AP2B1, AP2M1, AP2S1, AP3B1, AP3D1, AP3M1, AP3S1, APOBEC3C, APOBEC3F, APRT, AQR, ARAF, ARAP1, ARAP3, ARCN1, ARF4, ARGLU1, ARHGAP12, ARHGAP17, ARHGAP32, ARHGAP42, ARHGAP45, ARHGDIA, ARHGEF19, ARHGEF35, ARHGEF5, ARHGEF6, ARHGEF7, ARL1, ARL2, ARL6IP4, ARMC6, ARPC1A, ARPC1B, ARPC2, ARPC3, ARPC4, ARPC5, ARPC5L, ASAP1, ASAP2, ASNS, ASPH, ATAD3A, ATAD3B, ATIC, ATP13A1, ATP1A1, ATP1B3, ATP2A1, ATP2A2, ATP5F1A, ATP5F1B, ATP5F1D, ATP5F1E, ATP5IF1, ATP5ME, ATP5MF, ATP5MG, ATP5MJ, ATP5MK, ATP5PB, ATP5PD, ATP5PF, ATP5PO, ATP6V0A1, ATP6V1A, ATXN2, AXL, B4GALT5, BAD, BAG2, BANF1, BCAP31, BCAR1, BCAR3, BCCIP, BCL2L1, BCLAF1, BDH1, BIRC6, BLK, BLTP2, BLVRB, BMS1, BMX, BOLA2, BRAF, BRCC3, BRIX1, BTF3, BUB3, BYSL, C1QBP, C1orf35, CACYBP, CAD, CALM1, CALML5, CALU, CAMK2A, CAMK2D, CAMK2G, CAMSAP3, CANX, CAPN1, CAPN2, CAPNS1, CAPRIN1, CAPZA1, CAPZA2, CAPZB, CARM1, CARMIL1, CASP9, CAT, CAV1, CAV2, CAVIN1, CAVIN3, CBL, CBLB, CBX1, CBX3, CCAR1, CCAR2, CCDC6, CCDC88C, CCNY, CCP110, CCT2, CCT3, CCT4, CCT5, CCT6A, CCT7, CCT8, CD151, CD2AP, CD2BP2, CD44, CD59, CD9, CDC20, CDC37, CDC42, CDC42BPG, CDC42EP1, CDC42SE2, CDC5L, CDC73, CDCP1, CDH1, CDH3, CDK1, CDK11A, CDK11B, CDK12, CDK9, CEP192, CEP89, CEPT1, CFAP65, CFL1, CHAF1A, CHAF1B, CHCHD4, CHD1, CHD3, CHD4, CHD5, CHEK1, CHERP, CHPF, CHUK, CISD1, CKAP5, CKB, CLIC1, CLN6, CLNS1A, CLTC, CMPK1, CNBP, CNP, COMT, COP1, COPA, COPRS, COQ6, COQ8A, CORO1B, CORO1C, CORO2A, COTL1, COX4I1, COX5A, COX6B1, COX6C, COX7A2, COXFA4, CP, CPSF3, CPT1A, CRABP2, CRIP1, CRK, CRKL, CRTAP, CS, CSDE1, CSE1L, CSK, CSNK1A1, CSNK1A1L, CSNK1D, CSNK1E, CSNK2A1, CSNK2B, CTNNA1, CTNNA2, CTNNB1, CTPS1, CTR9, CTSB, CTTN, CUL7, CWC25, CYB5B, CYB5R1, CYC1, CYCS, CYFIP1, CYFIP2, DAB2IP, DAP3, DARS1, DBN1, DCAF1, DCAF7, DCAF8, DCP1A, DCP2, DCTN4, DDA1, DDB1, DDX10, DDX17, DDX18, DDX19A, DDX19B, DDX20, DDX21, DDX23, DDX24, DDX25, DDX28, DDX39B, DDX41, DDX42, DDX46, DDX47, DDX5, DDX50, DDX6, DECR1, DEK, DENND4C, DERL1, DGCR2, DHCR24, DHCR7, DHPS, DHX15, DHX29, DHX30, DHX33, DHX38, DHX9, DIABLO, DIMT1, DIS3, DLG1, DLST, DNAAF5, DNAJA1, DNAJA2, DNAJA3, DNAJB1, DNAJB11, DNAJC10, DNM1, DNM2, DNM3, DNMBP, DNMT1, DOCK1, DOCK4, DOCK5, DOK2, DOLPP1, DPM1, DPP7, DRG1, DSG1, DSG2, DSP, DSTN, DUSP1, DUSP4, DUSP6, DUSP9, DYNC1H1, E2F7, EBNA1BP2, ECH1, EDC3, EDC4, EEF1A1, EEF1B2, EEF1E1, EEF1G, EEF2, EFHD2, EFTUD2, EGFR, EHD2, EIF1AX, EIF1AY, EIF2A, EIF2S1, EIF2S2, EIF3A, EIF3B, EIF3C, EIF3CL, EIF3E, EIF3F, EIF3G, EIF3H, EIF3I, EIF3J, EIF3K, EIF3L, EIF3M, EIF4A1, EIF4A2, EIF4A3, EIF4B, EIF5, EIF5A, EIF5A2, EIF5AL1, EIF6, ELAVL1, ELK1, ELK4, ELMO2, ELMO3, ELOB, ELOC, EMC2, EMD, EML3, EPB41L2, EPB41L4B, EPCAM, EPHA2, EPN3, EPS15, ERBIN, ERC1, ERCC2, ERF, ERGIC2, ERH, ERLIN1, ERLIN2, ERRFI1, ESD, ETF1, ETFB, ETV3, EXOC4, EXOSC1, EXOSC3, EXOSC8, EZR, FAM110C, FAM117B, FAM120A, FAM162A, FAM3C, FANCD2, FANCI, FAR1, FARP2, FARSA, FARSB, FASN, FASTKD2, FAT1, FBL, FBXO2, FDFT1, FDPS, FGF2, FGFR1, FGR, FKBP1A, FKBP4, FKBP5, FLII, FLNA, FLNC, FNTA, FRMD6, FSCN1, FTSJ3, FUS, FXR1, FXR2, FYN, G3BP1, G3BP2, G6PD, GAA, GAB1, GAB2, GAK, GAR1, GAREM1, GART, GATAD2B, GBF1, GCAT, GCC2, GCN1, GDF15, GDI1, GDI2, GEMIN4, GEMIN5, GIT1, GIT2, GLG1, GLO1, GLUD1, GLUD2, GLYR1, GMPPA, GNAI1, GNAI2, GNB1, GNB2, GNB4, GNG12, GNL3, GOLT1B, GOPC, GOT1, GOT2, GPC1, GPC4, GPS2, GPX8, GRAMD4, GRB10, GRB2, GRB7, GRHPR, GRN, GRPEL1, GRWD1, GSN, GSTO1, GSTP1, GTF2B, GTF2F1, GTF2I, GTF3C4, GTF3C5, GTPBP4, GYS1, H1-0, H1-10, H1-2, H1-3, H1-4, H2AC11, H2AC12, H2AC14, H2AC18, H2AC20, H2AC25, H2AC4, H2AC6, H2AC7, H2AJ, H2AX, H2AZ1, H2AZ2, H2BC1, H2BC11, H2BC12, H2BC12L, H2BC13, H2BC14, H2BC15, H2BC17, H2BC18, H2BC21, H2BC3, H2BC5, H2BC9, H3-3A, H3-4, H3-5, H3C1, H3C15, H4C1, HACD3, HADHA, HADHB, HAT1, HCK, HDAC1, HDAC2, HDGF, HDLBP, HIGD1A, HIGD1C, HINT2, HLA-A, HLA-B, HLA-C, HM13, HMGA1, HMGB1, HMGB2, HMGB3, HMGN2, HMGN3, HMMR, HNRNPA0, HNRNPA1, HNRNPA1L2, HNRNPA2B1, HNRNPA3, HNRNPAB, HNRNPC, HNRNPCL1, HNRNPDL, HNRNPF, HNRNPH3, HNRNPK, HNRNPL, HNRNPLL, HNRNPM, HNRNPR, HNRNPU, HOOK2, HPRT1, HPS5, HPX, HSD17B10, HSD17B11, HSD17B12, HSDL2, HSP90AA1, HSP90AB1, HSP90B1, HSPA1A, HSPA1B, HSPA4, HSPA4L, HSPA5, HSPA6, HSPA8, HSPA9, HSPB1, HSPBP1, HSPD1, HSPE1, HSPG2, HSPH1, HUWE1, HYOU1, IARS1, IARS2, ICMT, IDH1, IER3IP1, IGF2BP2, IGF2BP3, IKBKG, ILF2, ILF3, ILK, IMMT, IMPDH2, IPO4, IPO5, IPO7, IPO8, IPO9, IQGAP1, IQGAP2, IQGAP3, ISG15, ITCH, ITGA2, ITGA3, ITPR3, ITPRID2, ITSN2, IVNS1ABP, JAK1, JPT1, JUP, KANK1, KANK2, KARS1, KCTD5, KDELR1, KDM1A, KEAP1, KHDRBS1, KIAA1614, KIAA2013, KIF11, KLF11, KLHL27, KNL1, KPNB1, KRAS, KRR1, KRT2, KSR1, LAD1, LAMTOR3, LAP3, LARP1, LARP4, LARS1, LBR, LCK, LDLR, LEMD2, LEMD3, LEO1, LIMA1, LIN7C, LLGL1, LLGL2, LMAN2, LMNA, LMNB2, LONP1, LPIN1, LPP, LRCH1, LRPPRC, LRRC59, LRRK1, LSR, LTA4H, LTBP1, LUC7L, LUC7L2, LUC7L3, LYAR, LYN, LZTS2, MAD2L1, MAGEB2, MAGEE1, MAGT1, MALL, MAP2K1, MAP2K2, MAP2K3, MAP2K5, MAP3K14, MAP3K15, MAP3K2, MAP3K5, MAP3K6, MAP3K7, MAP4, MAP4K1, MAPK1, MAPK14, MAPK3, MAPK7, MAPK8, MAPKAPK2, MAPKAPK3, MAPRE1, MARCKS, MARCKSL1, MAT2A, MAT2B, MBP, MCAT, MCM3, MCM4, MCM5, MCM7, MCU, MDH2, MEMO1, MEPCE, MGA, MGST1, MGST3, MICALL1, MKNK1, MLF2, MMS19, MOB2, MOGS, MPP7, MRPL10, MRPL11, MRPL12, MRPL15, MRPL16, MRPL17, MRPL18, MRPL2, MRPL22, MRPL23, MRPL24, MRPL28, MRPL3, MRPL32, MRPL38, MRPL39, MRPL4, MRPL42, MRPL43, MRPL44, MRPL45, MRPL47, MRPL49, MRPL50, MRPL53, MRPL55, MRPL57, MRPS10, MRPS12, MRPS14, MRPS15, MRPS17, MRPS18A, MRPS18C, MRPS2, MRPS21, MRPS22, MRPS23, MRPS24, MRPS25, MRPS26, MRPS27, MRPS28, MRPS31, MRPS33, MRPS34, MRPS35, MRPS5, MRPS6, MRPS7, MRPS9, MRTFA, MRTFB, MRTO4, MSH2, MT-CO1, MT-CO2, MT-ND4, MTA1, MTA2, MTAP, MTCH1, MTCH2, MTDH, MTHFD1, MTMR14, MTNR1B, MTO1, MTUS1, MVP, MYBBP1A, MYCBP, MYLK, MYLK2, MYO1B, MYO1C, MYO1D, MYO5A, MYO5B, MYO5C, MYO6, MZT1, MZT2B, NAP1L1, NAP1L4, NAPRT, NAT10, NCAPD2, NCBP1, NCK1, NCK2, NCKAP1, NCLN, NDRG1, NDUFA10, NDUFC2, NDUFC2-KCTD14, NDUFS2, NEDD4L, NEDD8, NEMF, NES, NF1, NF2, NFKB2, NHSL1, NHSL3, NIFK, NIPSNAP1, NIPSNAP2, NKAP, NKAPL, NME1, NME1-NME2, NME2, NOC2L, NOLC1, NONO, NOP2, NOP56, NOP58, NPEPPS, NPM1, NPM3, NQO1, NRAS, NT5C2, NTMT1, NUBP2, NUCLEOLIN, NUDC, NUFIP2, NUP160, NUP188, NXF1, OBI1, OBSCN, OCIAD1, OGA, OLA1, OSBPL11, OSBPL8, OTUB1, OTUD4, P4HB, PABIR2, PABPC1, PABPC3, PABPC4, PABPN1, PAF1, PAFAH1B2, PAFAH1B3, PAICS, PAK1, PAK2, PAK6, PANK2, PAPSS1, PARD3, PARD6B, PARD6G, PARK7, PARP1, PARS2, PCBP1, PCBP2, PCBP3, PCK2, PDAP1, PDCD2L, PDCD4, PDCD5, PDCL3, PDHB, PDIA6, PDLIM5, PDLIM7, PDP1, PDPK1, PDXDC1, PEAK1, PEBP1, PELO, PES1, PFDN1, PFDN2, PFDN4, PFDN5, PFDN6, PFKFB3, PGAM5, PGD, PGGT1B, PGK1, PGM3, PHACTR4, PHB1, PHB2, PHF5A, PHLDA1, PHLDA2, PHLDB3, PIK3AP1, PIK3C2A, PIK3C2B, PIK3CB, PIK3R2, PIK3R4, PKD1, PKM, PKP1, PKP2, PKP3, PLAU, PLBD2, PLEC, PLIN3, PLK1, PLOD1, PLPBP, PLS3, PNP, POLD1, POLE, POLR2A, POLR2B, POLR2L, POLRMT, PON2, POP1, POP7, POR, PPFIBP1, PPHLN1, PPIA, PPID, PPL, PPM1A, PPM1B, PPM1G, PPOX, PPP1CA, PPP2CA, PPP2CB, PPP2R1A, PPP2R1B, PPP2R2A, PPP2R2D, PPP2R5C, PPP2R5E, PPP3CA, PPP3CB, PPP4C, PPP4R1, PPP6C, PPP6R1, PPP6R3, PRAG1, PRDX1, PRDX2, PRDX5, PRDX6, PRKAA1, PRKACA, PRKACB, PRKAR1A, PRKAR1B, PRKCA, PRKCB, PRKCD, PRKCE, PRKCG, PRKCI, PRKCZ, PRKD1, PRKDC, PRMT1, PRMT5, PRNP, PROCR, PRPF19, PRPF31, PRPF4, PRPF6, PRPF8, PRPS1, PRPS2, PRPSAP1, PRPSAP2, PRR5, PSAP, PSAT1, PSMA7, PSMB6, PSMC1, PSMC2, PSMC3, PSMC4, PSMC5, PSMC6, PSMD11, PSMD14, PSMD2, PSMD3, PSMD7, PSME2, PSME3, PSTPIP2, PTBP1, PTCD1, PTCD2, PTCD3, PTDSS1, PTGES3, PTK2, PTK2B, PTK6, PTK7, PTPN1, PTPN11, PTPN12, PTPN6, PTPRA, PTPRF, PTPRR, PTS, PURB, PWP1, PXN, PYCR1, PYCR2, QPCT, QPCTL, RAB18, RAB1B, RAB35, RAB5A, RAB5C, RAB6A, RAB6B, RAC1, RACK1, RAD23B, RAF1, RALA, RALB, RALBP1, RALY, RAN, RANBP10, RANBP2, RAP1A, RAP1B, RAP1GAP, RAP1GDS1, RAPGEF1, RARS1, RASA1, RB1CC1, RBBP4, RBBP7, RBFOX1, RBFOX2, RBFOX3, RBM10, RBM17, RBM25, RBM28, RBM3, RBM39, RBMX, RBMXL1, RBMXL2, RCC1, RCC2, RCL1, RCN1, RCN2, RDH11, REEP5, REPS1, RGS12, RHOA, RHOC, RHPN1, RIF1, RIN1, RIOK1, RIOK2, RIOK3, RIOX2, RIPK1, RNF213, RNGTT, RNPEP, ROCK1, ROCK2, RP9, RPF2, RPL10, RPL10A, RPL10L, RPL11, RPL12, RPL13, RPL13A, RPL14, RPL15, RPL18, RPL18A, RPL19, RPL21, RPL22, RPL22L1, RPL23, RPL23A, RPL24, RPL26, RPL27, RPL27A, RPL28, RPL29, RPL3, RPL30, RPL31, RPL32, RPL34, RPL35, RPL35A, RPL36, RPL36A, RPL36AL, RPL37, RPL37A, RPL38, RPL39, RPL4, RPL5, RPL6, RPL7, RPL7A, RPL8, RPL9, RPLP0, RPLP1, RPLP2, RPN1, RPN2, RPP25L, RPS11, RPS13, RPS15, RPS18, RPS20, RPS21, RPS24, RPS26, RPS27, RPS27A, RPS27L, RPS6KA1, RPS6KA2, RPS6KA3, RPS6KA4, RPS8, RPSA, RPTOR, RPUSD3, RPUSD4, RRBP1, RRP15, RRP9, RRS1, RSL1D1, RTCA, RTKN2, RUVBL1, RUVBL2, S100A4, S100A6, S100A7, S100A7A, SACK1D, SACK1H, SAFB, SAPCD2, SART1, SART3, SCO1, SCRIB, SCYL2, SDC1, SDC4, SDF2L1, SDF4, SDHA, SEC16A, SEC23B, SEC24A, SEC61A1, SEC61A2, SEC61B, SEPTIN10, SEPTIN7, SEPTIN9, SERBP1, SERPINB1, SERPINB8, SERPINB9, SERPINH1, SERPINI2, SET, SF3A1, SF3A2, SF3A3, SF3B1, SF3B2, SF3B3, SF3B4, SFN, SFPQ, SFXN1, SGPL1, SH2B3, SH2D3C, SH3BGRL, SH3BP1, SH3GL3, SH3KBP1, SHC1, SHMT2, SHOC2, SKIC8, SKP1, SLAIN2, SLC16A1, SLC16A3, SLC25A1, SLC25A10, SLC25A11, SLC25A12, SLC25A18, SLC25A22, SLC25A3, SLC25A4, SLC25A40, SLC25A5, SLC25A6, SLC29A1, SLC2A1, SLC35G1, SLC39A10, SLC39A7, SLC3A2, SLC43A3, SLC4A1AP, SLC4A7, SLC7A5, SLIRP, SMARCA1, SMARCA5, SMARCC2, SMN1, SMPDL3B, SNCA, SND1, SNRNP200, SNRNP40, SNRPB, SNRPD1, SNRPD2, SNRPD3, SNRPE, SNRPF, SNRPG, SNRPN, SNX18, SOCS1, SORD, SOS1, SOS2, SPATS2L, SPIN1, SPTAN1, SPTBN4, SPTLC1, SQSTM1, SRBD1, SRC, SRP19, SRRM1, SRRM2, SRSF10, SRSF2, SRSF4, SRSF5, SRSF6, SRSF7, SSBP1, SSR1, SSR4, ST14, STAT1, STAU1, STIM2, STIP1, STK38, STK38L, STK39, STMN1, STT3A, SUB1, SUCLG1, SUGT1, SUMO2, SUMO3, SUN2, SUPT5H, SURF4, SUZ12, SVIL, SYNCRIP, SYNJ2, TAF4, TALDO1, TAMM41, TANC2, TARDBP, TBC1D15, TBC1D7, TBC1D9B, TBCA, TBCD, TBL2, TCF25, TCP1, TECR, TELO2, TFAM, TFB1M, TGM3, THAP11, THEM6, THRAP3, TIMM13, TIMM44, TIMM50, TIMM9, TIMMDC1, TJP1, TJP2, TK1, TLCD1, TLN1, TM9SF3, TMA7, TMCO1, TMED1, TMED10, TMED2, TMED4, TMED5, TMED7, TMEM126A, TMEM14B, TMEM14C, TMEM160, TMEM161A, TMEM33, TMEM43, TMOD3, TMPO, TMSB10, TMSB4X, TMX1, TNK2, TNPO1, TNS3, TOMM22, TOMM34, TOP1, TOR1AIP1, TPI1, TPM3, TPM4, TPP1, TPP2, TPR, TPT1, TRA2B, TRAF2, TRAF3, TRAP1, TRIM21, TRIM25, TRIM26, TRIM27, TRIM28, TRIM72, TRIP13, TRIP6, TRMT10C, TRUB2, TSEN34, TSG101, TTC17, TTLL12, TUBA1A, TUBA1B, TUBA1C, TUBA3C, TUBA3E, TUBA4A, TUBB, TUBB2A, TUBB2B, TUBB3, TUBB4A, TUBB4B, TUBB6, TUBB8, TUBG1, TUBG2, TUBGCP2, TUBGCP3, TUBGCP4, TUFM, TVP23B, TWF1, TWF2, TXNDC12, U2AF1, U2AF2, U2SURP, UBA1, UBA52, UBB, UBC, UBE2N, UBE2NL, UBE2O, UBE4A, UBR4, UBR5, UBXN1, UHRF1, UPF1, UQCR10, UQCRB, UQCRC1, UQCRC2, UQCRFS1, UQCRH, UQCRQ, USP10, USP11, USP15, USP24, USP27X, USP34, USP5, USP7, USP9X, USP9Y, VAPA, VAPB, VARS1, VAT1, VAV1, VBP1, VCL, VCP, VDAC1, VDAC2, VIM, VPS29, VPS37B, WARS1, WASF1, WASF2, WASL, WDR1, WDR13, WDR26, WDR43, WDR6, WDR77, WIPF2, WIPF3, WNT16, WWC1, XPO1, XRCC5, YBX1, YBX3, YES1, YTHDF2, YTHDF3, YWHAB, YWHAE, YWHAG, YWHAH, YWHAQ, YWHAZ, ZC3HC1, ZFP91, ZNF638, ZNG1A, ZNG1B, ZNG1E, ZNG1F, ZYX
Column: 41467_2019_14224_MOESM10_ESM.xlsx-Network_Nodes-AARS
Caption: insertions/deletions (InDels), synonymous and nonsynonymous single-nucleotide-variants (SNVs) between the two cell lines (Supplementary Data **6**)  Supplementary Data 6

Genes (68): ACSL5, ACTN4, AHNAK, AIMP1, AKAP9, ARHGEF19, ATP2A2, BIRC6, CAD, CCAR1, CD2BP2, CHD4, CSNK1A1, CUL7, DIMT1, E2F7, ERC1, ESD, FARSB, FAT1, FDPS, FNTA, GEMIN5, GNAI1, GTF3C4, H2BC18, HLA-B, HLA-C, HSP90AB1, HSPG2, IARS2, KRAS, LPP, MAP2K3, MAP3K2, MMS19, MRPL10, MRPL43, MRPS10, NCBP1, OBSCN, PDXDC1, PHLDB3, PKD1, PLEC, POLE, POLR2A, PSME3, PTBP1, RARS1, RPL13, RPS6KA1, RRP9, SACK1H, SCRIB, SH3BP1, SHC1, SLC25A5, STK38, SUPT5H, SYNCRIP, TBCD, TJP2, TPM4, TRIM26, USP24, VARS1, WDR1
Column: 41467_2019_14224_MOESM10_ESM.xlsx-nsSNVs_Expressed_in_Network-ACLY
Caption: insertions/deletions (InDels), synonymous and nonsynonymous single-nucleotide-variants (SNVs) between the two cell lines (Supplementary Data **6**)  Supplementary Data 6

Genes (729): AARS1, ABCD3, ABCE1, ABCF1, ABLIM1, ACAP2, ACLY, ACOT7, ACSL5, ACTB, ACTBL2, ACTG1, ACTN4, ACTR3, ADAM10, ADAR, ADH1C, ADK, AGK, AGPAT4, AGRN, AHNAK, AHSG, AIFM1, AKAP11, AKAP12, AKAP8L, AKR1A1, AKT1, ALCAM, ALDH18A1, ALDH1A3, ALDH1B1, ANKRD28, ANXA1, ANXA2, ANXA3, ANXA5, ANXA6, AP1G1, AP2A2, AP2M1, AP3B1, AP3D1, AP3M1, AP3S1, APOBEC3C, APOBEC3F, AQR, ARAF, ARGLU1, ARHGDIA, ARHGEF35, ARHGEF5, ARHGEF7, ARL1, ARPC5, ASNS, ASPH, ATAD3A, ATIC, ATP13A1, ATP1A1, ATP1B3, ATP2A2, ATP5F1A, ATP5F1B, ATP5F1E, ATP5IF1, ATP5MF, ATP5PO, ATP6V0A1, B4GALT5, BAG2, BANF1, BCLAF1, BDH1, BLK, BLVRB, BMS1, BMX, BOLA2, BRIX1, BTF3, BUB3, C1QBP, C1orf35, CACYBP, CAD, CALM1, CAMK2A, CAMK2D, CAMSAP3, CANX, CAPN1, CAPN2, CAPRIN1, CAPZA1, CAPZA2, CAPZB, CARM1, CAT, CAV1, CAV2, CAVIN1, CAVIN3, CBL, CBX1, CBX3, CCAR1, CCAR2, CCNY, CCP110, CCT2, CCT3, CCT4, CCT5, CCT6A, CCT7, CCT8, CD151, CD2BP2, CD44, CD59, CD9, CDC37, CDC42, CDC73, CDCP1, CDK1, CEP192, CFL1, CHAF1B, CHCHD4, CHERP, CISD1, CKB, CLIC1, CLN6, CMPK1, CNP, COQ8A, CORO1B, CORO1C, COTL1, COX4I1, COX6B1, COX6C, CP, CPT1A, CRABP2, CRIP1, CRTAP, CS, CSE1L, CSK, CSNK1A1, CSNK1A1L, CSNK1D, CSNK2A1, CSNK2B, CTNNA1, CTR9, CYC1, CYCS, DAB2IP, DAP3, DBN1, DCAF7, DCP1A, DDX18, DDX20, DDX21, DDX23, DDX24, DDX28, DDX39B, DDX46, DDX47, DDX50, DDX6, DERL1, DHX15, DHX29, DHX9, DNAAF5, DNAJA1, DNAJA2, DNAJA3, DNAJB1, DNM2, DNMT1, DOCK1, DOCK4, DOK2, DPP7, DSG1, DSG2, DSP, DUSP1, DUSP4, EBNA1BP2, ECH1, EDC3, EDC4, EEF1B2, EEF1G, EEF2, EFHD2, EFTUD2, EHD2, EIF3H, EIF4A1, EIF4A2, EIF4A3, EIF5A, ELK4, ELMO2, ELMO3, EMD, EML3, EPB41L4B, EPCAM, EPHA2, ERBIN, ERF, ERH, ERLIN1, ERRFI1, ESD, ETFB, ETV3, EZR, FAM162A, FAM3C, FANCD2, FARP2, FARSA, FARSB, FASN, FASTKD2, FAT1, FBL, FBXO2, FGF2, FGFR1, FKBP1A, FLNA, FSCN1, FTSJ3, FXR1, FXR2, G3BP1, G3BP2, G6PD, GAA, GAB1, GAB2, GAR1, GAREM1, GART, GATAD2B, GDF15, GEMIN4, GEMIN5, GIT1, GIT2, GLG1, GLYR1, GMPPA, GNAI2, GNG12, GNL3, GOT1, GPC1, GPS2, GRB10, GRB2, GRHPR, GRN, GRPEL1, GSN, GSTO1, GTF2F1, GTF2I, H1-10, H1-2, H1-3, H1-4, H2AC4, H2AJ, H2AX, H2AZ2, H2BC1, H2BC12L, H2BC3, H3-3A, H4C1, HACD3, HADHA, HADHB, HDGF, HIGD1A, HINT2, HLA-A, HLA-B, HM13, HMGB1, HMGB2, HMGB3, HMGN2, HNRNPA0, HNRNPA1, HNRNPA3, HNRNPC, HNRNPDL, HNRNPR, HOOK2, HPRT1, HPS5, HSD17B11, HSP90AA1, HSP90AB1, HSP90B1, HSPA1A, HSPA1B, HSPA4, HSPA4L, HSPA5, HSPA6, HSPA8, HSPA9, HSPB1, HSPD1, HSPE1, HSPH1, HYOU1, IARS1, IDH1, IER3IP1, IGF2BP3, IMPDH2, IPO5, IPO7, IPO8, IPO9, IQGAP1, ISG15, ITCH, ITGA3, ITPR3, ITPRID2, KANK1, KCTD5, KDELR1, KEAP1, KHDRBS1, KIF11, KLHL27, KNL1, KRR1, KSR1, LAD1, LAMTOR3, LARS1, LBR, LCK, LDLR, LEO1, LIMA1, LLGL1, LLGL2, LMAN2, LMNA, LMNB2, LRCH1, LRPPRC, LRRK1, LUC7L2, LYN, MAGEB2, MALL, MAPK3, MAPK7, MARCKS, MARCKSL1, MAT2A, MAT2B, MCM3, MCM4, MCM7, MCU, MDH2, MEMO1, MGA, MGST1, MGST3, MOB2, MRPL10, MRPL12, MRPL17, MRPL18, MRPL2, MRPL22, MRPL32, MRPL53, MRPS12, MRPS14, MRPS15, MRPS18A, MRPS18C, MRPS2, MRPS22, MRPS23, MRPS25, MRPS26, MRPS27, MRPS31, MRPS33, MRPS5, MRPS6, MRPS7, MRPS9, MRTO4, MT-CO1, MT-CO2, MT-ND4, MTAP, MTCH1, MTCH2, MTMR14, MTNR1B, MYLK, MYLK2, MYO1B, MYO1C, MYO1D, MYO5A, MYO5C, MYO6, NAP1L1, NAT10, NCBP1, NCK1, NCK2, NDRG1, NDUFA10, NDUFC2, NDUFS2, NEDD8, NF2, NIPSNAP2, NOC2L, NOLC1, NOP2, NOP56, NOP58, NPM1, NPM3, NQO1, NT5C2, NUCLEOLIN, NUFIP2, OBSCN, OCIAD1, OSBPL8, P4HB, PABIR2, PABPC1, PABPC4, PAF1, PAFAH1B2, PAFAH1B3, PAICS, PARD3, PARD6B, PARK7, PARS2, PCBP2, PDCD4, PDLIM5, PDPK1, PEBP1, PES1, PFDN6, PFKFB3, PGAM5, PGK1, PHB1, PHB2, PHLDB3, PKP2, PKP3, PLBD2, PLEC, PLPBP, POLE, POLR2A, POLRMT, POP1, POR, PPHLN1, PPIA, PPID, PPM1B, PPP1CA, PPP2CA, PPP2R1A, PPP2R2A, PPP2R5C, PPP2R5E, PPP3CA, PPP3CB, PPP6C, PPP6R1, PRAG1, PRDX1, PRDX2, PRKACA, PRKACB, PRKAR1A, PRKAR1B, PRKCA, PRKCE, PRKCG, PRKCI, PRKCZ, PRKD1, PRKDC, PRNP, PRPF6, PRPF8, PRPS1, PRPS2, PRPSAP1, PRPSAP2, PSAT1, PSME2, PSME3, PTCD3, PTGES3, PTK2, PTK6, PTK7, PTPN1, PTPN12, PTPN6, PTPRA, PTPRF, PTS, PWP1, RAB18, RAB5C, RAC1, RAD23B, RAF1, RALY, RAN, RAP1GDS1, RARS1, RASA1, RBM17, RBM25, RBMX, RBMXL2, RCC1, RCC2, RCN1, RDH11, REEP5, RHOA, RIF1, RIOK1, RIOX2, RIPK1, RNF213, RNPEP, ROCK1, RP9, RPL22, RPL22L1, RPL4, RPS27, RPS6KA1, RRP9, RRS1, RSL1D1, RUVBL1, RUVBL2, S100A4, S100A7, SACK1H, SAFB, SART3, SCRIB, SCYL2, SDHA, SERBP1, SERPINH1, SF3B1, SF3B2, SF3B3, SFN, SGPL1, SH2B3, SH2D3C, SH3BGRL, SH3KBP1, SHC1, SKIC8, SKP1, SLAIN2, SLC16A3, SLC25A1, SLC25A10, SLC25A3, SLC25A4, SLC25A5, SLC25A6, SLC29A1, SLC35G1, SLC39A10, SLC39A7, SLC7A5, SLIRP, SMARCA5, SMN1, SMPDL3B, SNCA, SNRNP200, SNRNP40, SNRPD1, SNRPD2, SNRPE, SNRPF, SNRPG, SNX18, SORD, SQSTM1, SRC, SRSF2, SRSF6, SRSF7, SSBP1, SSR1, STIM2, STK38, STK38L, STK39, STMN1, SVIL, TARDBP, TBCD, TCF25, TCP1, TECR, TELO2, THRAP3, TIMM50, TIMM9, TJP1, TJP2, TLN1, TMCO1, TMED4, TMED5, TMEM126A, TMEM14B, TMEM14C, TMEM33, TMEM43, TMOD3, TMPO, TMSB10, TNPO1, TNS3, TOMM22, TOP1, TOR1AIP1, TPR, TRA2B, TRAF2, TRIM26, TRIM28, TRMT10C, TRUB2, TTLL12, TUBA1C, TUBA4A, TUBB, TUBB2A, TUBB4A, TUBB4B, TUBB8, TUFM, TWF1, TXNDC12, U2SURP, UBR5, UHRF1, UQCRB, UQCRC1, UQCRC2, UQCRFS1, UQCRQ, USP24, USP7, VAPA, VAPB, VARS1, VAT1, VDAC1, VDAC2, VIM, VPS29, WASL, WDR43, WNT16, WWC1, XPO1, YBX3, YES1, YWHAB, YWHAG, YWHAH, YWHAQ, YWHAZ, ZNG1A, ZYX
Column: 41467_2019_14224_MOESM10_ESM.xlsx-Rewired_Nodes-IVNS1ABP
Caption: insertions/deletions (InDels), synonymous and nonsynonymous single-nucleotide-variants (SNVs) between the two cell lines (Supplementary Data **6**)  Supplementary Data 6

Genes (35): ACSL5, ACTN4, AHNAK, ATP2A2, CAD, CCAR1, CD2BP2, CSNK1A1, ESD, FARSB, FAT1, GEMIN5, HLA-B, HSP90AB1, MRPL10, NCBP1, OBSCN, PHLDB3, PLEC, POLE, POLR2A, PSME3, RARS1, RPS6KA1, RRP9, SACK1H, SCRIB, SHC1, SLC25A5, STK38, TBCD, TJP2, TRIM26, USP24, VARS1
Column: 41467_2019_14224_MOESM10_ESM.xlsx-nsSNVs_and_Rewired-ACLY
Caption: insertions/deletions (InDels), synonymous and nonsynonymous single-nucleotide-variants (SNVs) between the two cell lines (Supplementary Data **6**)  Supplementary Data 6

Genes (396): A2M, AAK1, ACAA1, ACLY, ACSF2, ACSL5, ACSS2, ACYP2, ADIRF, AFP, AHSG, AK6, AKAP12, AKR7A3, ALAD, ALDH1A3, ALDH2, AMD1, ANKRD17, ANKRD22, ANXA1, ANXA6, AP1S2, APEH, APOBEC3C, APOC3, APOD, ARHGAP29, ARHGEF18, ASAH1, ASMTL, ATL3, ATOX1, ATP1B1, ATPAF1, AVEN, AZGP1, B4GALT5, BANF1, BCL10, BCL2L1, BCS1L, BOP1, C1orf174, C2orf76, CALB2, CAPN1, CARMIL2, CARNMT1, CARS2, CASP14, CC2D1B, CCNB1, CD109, CD63, CD81, CD9, CD99, CDA, CDC20, CDH1, CDK12, CDK6, CEP295, CHD8, CHURC1, CKMT1A, CKS2, CLDN4, CLIC3, CLIP2, CLU, CNN3, COMMD4, CORO1B, COX5B, COX6A1, COX6B1, COX6C, COX7A2, COX7C, COXFA4, CPT1A, CRABP2, CRIP1, CRIP2, CSPG4, CSTF1, CTNNBIP1, CTSA, CTSD, CTSZ, CXADR, DAP, DCUN1D3, DGAT1, DHCR24, DNAJC2, DNASE2, DNMT1, DOP1B, DPYSL2, DPYSL3, DSG1, DUS2, DUT, ECE1, EHHADH, EIF2B1, ELMO3, EMC10, EML2, EML3, ENO2, EPN1, EPS8L2, EREG, ERRFI1, FAH, FAHD2A, FAM107B, FAM114A1, FARSA, FARSB, FASN, FBXO2, FKBP5, FLNC, FNBP1L, FOCAD, FOSL1, FRYL, FUCA1, FUCA2, FXR2, G6PD, GART, GBA1, GCSH, GDF15, GEMIN4, GEMIN5, GINS1, GINS3, GINS4, GLB1, GLG1, GLRX, GM2A, GNE, GNG10, GNPDA1, GNS, GOLGA1, GON7, GPX1, GPX4, GSN, GTF3C4, GYG1, H1-0, HAGH, HDDC2, HEATR1, HECTD1, HEXIM1, HIKESHI, HLA-A, HLA-B, HLA-C, HMGN3, HMGN5, HPRT1, HSPA14, HSPA4L, HSPB1, HSPH1, IDH1, IFI30, IFITM3, IL18, IMPA1, IMPDH2, INPP4B, INPP5K, IQGAP1, ISCA1, ISCU, ISG15, ITGA3, ITGA6, ITM2C, ITPR3, KIF11, KIF2C, KLK6, KPNA2, L1CAM, LAMP1, LAMP2, LCN2, LGALS3BP, LGALS7, LHPP, LIG1, LPCAT2, LPP, LSS, LUC7L, LUC7L3, MACROD1, MAD2L1, MAL2, MALT1, MAOB, MBNL2, MBOAT7, MBP, MCM2, MCM3, MCM4, MCM6, MCM7, MCMBP, METTL2B, MGST2, MID1, MT-CO2, MTAP, MTDH, MVP, MYO6, NCEH1, NDUFA11, NDUFA7, NDUFAF1, NDUFAF4, NDUFS1, NDUFS4, NDUFV1, NFS1, NIN, NLE1, NOSIP, NPC1, NPC2, NPM3, NSUN2, NT5C2, NTPCR, NUDT1, NUDT4, ORMDL3, PACSIN2, PAICS, PALLD, PALM2AKAP2, PBK, PC, PCDH1, PCSK9, PCYOX1, PDLIM2, PELP1, PEX11B, PFAS, PFKFB2, PHLDA2, PI4K2A, PIP, PLPP2, PLSCR1, POLE, POR, PPIC, PPL, PPP1CC, PPP2R1B, PRAF2, PRDX5, PRMT3, PROSER2, PSAP, PSMB9, PTK7, PTP4A1, PTPA, PTPRG, PUM2, PURA, PUS1, PZP, QTRT1, QTRT2, RAB5B, RBCK1, RDH11, REEP6, RGS10, RIDA, RIF1, RIGI, RIOK1, RIOX2, ROCK1, RPIA, RPP14, RPP30, RPS6KA1, RRBP1, RRM1, RRM2, RTKN, S100A2, S100A4, S100A7, S100A8, S100A9, SCARB2, SCN9A, SCRIB, SCRN2, SDC1, SDC4, SEC14L2, SERPINB1, SERPINE2, SGPL1, SH3KBP1, SLC12A4, SLC2A1, SLC35E1, SLC38A1, SLC38A2, SLC4A7, SLFN5, SMC3, SNCG, SPOUT1, SQLE, SRM, SRR, SRSF11, SSH3, SSNA1, STING1, STOM, STX3, STXBP2, TAX1BP3, TBCD, TBPL1, TCOF1, TECR, TEX30, TGM2, TGM3, TGOLN2, TJP3, TM7SF2, TMBIM1, TMEM126A, TMSB10, TNIK, TOMM34, TP53I3, TRIM28, TST, TSTD1, TXN2, TYMP, TYMS, UBE2E2, UBE2H, UBE2Q1, UBR5, UCK2, UHRF1, UNC13D, UPP1, UQCC6, USHBP1, UTP20, UTP4, VARS1, VASP, VAT1, VCAN, VPS37B, VRK1, WBP2, WNK1, XPO6, XTBD1, YLPM1, ZFR
Column: 41467_2019_14224_MOESM13_ESM.xlsx-DE_proteins_pathways-Unnamed_3
Caption: profiled protein abundances in the mtKRASHi and mtKRASLo cell lines using qMS (Supplementary Data **9**)  Supplementary Data 9

Genes (24): ABL1, ACTN4, AHSA1, AIP, ARPC5, CTNND1, EGFR, ERBB2, ERBB3, ERBB4, GRAP2, HEXIM1, LAT, MEGF6, MNMIP1, NCK2, PIK3R2, PSMA7, SH3BGRL, SOCS3, SOCS6, SORBS2, TLR2, WASL
Column: 41467_2019_14224_MOESM7_ESM.xlsx-MYTH_Interactome-Bait_Gene_Name
Caption: As AP-MS may underrepresent interactors of integral membrane proteins2**3**  Supplementary Data 3

Genes (298): ABL2, ACP1, ACYP1, ADRM1, AHNAK, AIP, AKAP12, AKT1, ALDOA, ALDOC, ANKS1A, ANXA1, AP2M1, AP3B2, APBB2, APLP1, APP, ARF1, ARF5, ARF6, ARRB1, ASRGL1, ATIC, ATP5ME, ATP6V0C, BAIAP2, BEND5, BNIP1, CACYBP, CALM3, CAMLG, CAV1, CAV2, CBR1, CCT3, CDC25C, CDH1, CDK1, CEND1, CFAP298, CFL1, CHD5, CISH, CKB, CLASP2, CNTN2, COL9A2, COL9A3, CRIP2, CRK, CRKL, CSDE1, CSK, CSRP1, CTTN, DCTN2, DNAJC4, DOK1, DST, DYNC1H1, EEF1G, EGFR, ENOPH1, EPS8, ERG28, EZR, FAH, FAM241B, FGR, FHL3, FKBP1A, FKBP3, FKBP4, FKBP8, FLNB, FRK, GAB1, GABARAPL1, GABARAPL2, GAPDH, GLRX3, GMPR2, GOT1, GPM6B, GRB10, GRB2, GRK2, GSN, HCK, HDAC6, HDAC7, HINT1, HSP90AA1, HSP90AB1, HSPA1A, HSPA4, HSPA5, HSPA8, HSPA9, HSPD1, IKBKG, ILF3, IRF2BP2, ITGB2, ITK, ITPKA, ITPR1, ITSN2, JMJD4, JUP, KCTD6, KCTD8, KCTD9, KLC1, LAMTOR2, LCP2, LGALS8, LMTK1, LPCAT4, LRP1, LRRC7, LYN, MAP1B, MAP3K12, MAP3K3, MAP4K1, MAPK8, MAPK8IP1, MAPK8IP2, MAPK9, MAPT, MAST1, MATR3, MDH1, MEPCE, MGARP, MOB4, MSN, MUC1, MYCBP, MYCBP2, MYO9A, NCK1, NDN, NDUFAB1, NEFH, NINL, NR3C1, NRG1, NSMCE1, NTRK2, NUDT16L1, OAZ1, ODF2L, OLFM1, PABPC1, PAK1, PDCD11, PDCD6IP, PDGFRA, PDK3, PEBP1, PFDN2, PFDN4, PGAM1, PHPT1, PIK3R3, PIM1, PIN4, PLCG2, PLCH1, PNPLA2, POU6F1, PPA1, PPM1B, PPP5C, PRCC, PRDX1, PRDX5, PRKAR1B, PRKCA, PRKCE, PRKCZ, PRRG4, PSMA1, PSMA5, PSMC3, PSMD4, PTGDS, PTGES3L-AARSD1, PTK2, PTPN1, PTPN12, PTPN18, PTPN22, PTPRA, PTPRB, PTPRC, PTPRD, PTPRE, PTPRF, PTPRG, RAB3A, RAB5C, RAF1, RALGAPA1, RAP1GDS1, RAPGEF1, RBM15B, RET, RGS4, RHBDD2, RIN1, RNF41, RPRML, RTN4, RUSC2, RWDD2A, S100A10, S100A11, S100A4, SAFB2, SAP18, SELENOK, SELENOP, SF3B6, SFN, SH2B1, SH2D3A, SH2D3C, SH3BGRL3, SH3GL2, SH3GL3, SHC1, SHC4, SLA, SLA2, SLC7A4, SLC9D1, SMIM20, SMPD4, SNAP25, SNAP91, SNCA, SNRPB2, SNX9, SOS2, SPARCL1, SPCS2, SPP1, SRC, STAP2, STAT1, STAT2, STAT3, STAT5A, STIP1, STMN1, STMN2, STUB1, SYN1, SYNM, TAB1, TBCA, TCEA2, TGFA, TMA7, TMEM134, TMEM14A, TMEM230, TNFRSF1A, TNS3, TPI1, TRAF2, TRIP6, TRIR, TSEN15, TUBA1A, TVP23B, TXN, TXNL4A, TYMP, UBE2V2, UCHL1, UROD, VAPA, VAV1, VTA1, WASF3, WRNIP1, YWHAB, YWHAQ, YWHAZ, ZAP70, ZFAND1, ZMAT2, ZMYND8, ZNF532
Column: 41467_2019_14224_MOESM7_ESM.xlsx-MYTH_Interactome-Prey_Gene_Name
Caption: As AP-MS may underrepresent interactors of integral membrane proteins2**3**  Supplementary Data 3

Genes (95): ABI1, AKT1, ARAF, AXL, BAD, BLK, BMX, BRAF, CAMK2A, CASP9, CAV1, CAV2, CDC42, CEACAM1, CRK, CSK, DOK2, DUSP1, DUSP4, DUSP6, EGFR, ELK1, ELK4, FGFR1, FGR, FYN, GAB1, GAB2, GRB10, GRB2, GRB7, HCK, HDAC1, KLF11, LCK, LYN, MAP2K1, MAP2K2, MAP2K3, MAP2K5, MAP3K14, MAP3K7, MAP4K1, MAPK1, MAPK14, MAPK3, MAPK7, MAPK8, MTA2, MYLK2, NCK1, NME1, NME1-NME2, PAK1, PDPK1, PEBP1, PRKAR1A, PRKCA, PRKCB, PRKCE, PRKCG, PRKCI, PRKCZ, PRKD1, PTK6, PTPN12, PTPN6, PTPRR, PXN, RAB5A, RAC1, RAF1, RALB, RALBP1, RASA1, RHOA, RIN1, RIPK1, RPS6KA1, RPS6KA2, RPS6KA3, SH2D3C, SH3BGRL, SH3GL3, SH3KBP1, SHC1, SHOC2, SNCA, SOCS1, SRC, SYK, TNK2, VAV1, YES1, YWHAE
Column: 41467_2019_14224_MOESM5_ESM.xlsx-PRIMES_baits-Bait_Gene_Symbol
Caption: a representative coverage of the EGFR PPIN we selected 95 bait proteins (Supplementary Data **1**)  Supplementary Data 1

Genes (246): ABCD3, ABHD14B, ACAT1, ACOT7, ACSL5, ACTN4, ADK, AGK, AGPAT4, AKAP12, AKAP8L, ALCAM, ALDH18A1, ALDH1A3, ANXA2, ANXA3, AP3S1, ARHGDIA, ARMC6, ATAD3A, ATAD3B, ATP5IF1, ATP5MF, B4GALT5, BAD, BCL2L1, CAD, CAMK2D, CARMIL1, CAT, CAVIN1, CCAR2, CCT2, CCT3, CCT4, CCT5, CCT6A, CCT7, CCT8, CDC20, CDC37, CEP192, CISD1, CKB, CLIC1, CLN6, COMT, COQ8A, COTL1, CRIP1, CS, CYB5R1, CYC1, DDX17, DDX20, DDX42, DDX5, DEK, DHPS, DIS3, DNAAF5, DNAJA1, DNAJA2, DNAJB1, DPP7, EEF1B2, EHD2, EIF2A, EIF4A3, EMD, ERGIC2, ERLIN1, EXOC4, EZR, FARSB, FASTKD2, FKBP5, G6PD, GAA, GART, GEMIN4, GEMIN5, GLG1, GLYR1, GMPPA, GRHPR, GRPEL1, GSN, GSTO1, GSTP1, GTF3C4, HDAC2, HDGF, HINT2, HLA-B, HLA-C, HNRNPC, HNRNPCL1, HNRNPM, HNRNPR, HOOK2, HPS5, HSD17B11, HSP90AA1, HSP90AB1, HSPA1A, HSPA5, HSPA6, HSPA8, HSPA9, HSPB1, HSPD1, HYOU1, IDH1, IGF2BP3, ILK, IPO4, IPO7, IPO9, ISG15, ITPRID2, KHDRBS1, KIAA2013, KNL1, KPNB1, LDLR, LEMD2, LPP, LRPPRC, MALL, MAPK1, MAPK3, MARCKSL1, MAT2A, MCU, MTA2, MYO6, NDRG1, NEDD8, NOC2L, NQO1, OBI1, OSBPL8, OTUB1, PAFAH1B2, PAFAH1B3, PARS2, PDLIM5, PGK1, PGM3, POLE, POLR2A, PON2, POP7, PPIA, PPID, PPP2CA, PPP2R1A, PPP2R1B, PPP2R5C, PPP2R5E, PPP6C, PRDX2, PRKAA1, PRKACA, PRKACB, PRKAR1A, PRKDC, PRPS1, PRPS2, PRPSAP1, PRPSAP2, PSAT1, PTCD2, PTGES3, PTK6, PTPRF, PYCR1, PYCR2, RBBP4, RCC2, RIF1, RIN1, RIOX2, RNF213, RNPEP, RPS6KA1, RPS6KA3, SACK1D, SDF4, SFN, SGPL1, SH2D3C, SLC25A1, SLC25A10, SLC25A11, SLC25A12, SLC25A3, SLC25A40, SLC29A1, SLC43A3, SLC4A7, SMN1, SNCA, SNRNP200, SRBD1, SRSF2, STIM2, STK39, SUCLG1, TBC1D9B, TBCD, TCP1, TECR, TIMM9, TIMMDC1, TLCD1, TLN1, TMEM126A, TMEM14B, TRAF2, TRIM72, TRIP6, TTLL12, TUBA1B, TUBA4A, TUBB, TUBB4B, TXNDC12, UBA1, UBE4A, UHRF1, UQCRQ, USP24, USP34, VPS29, WDR13, WNT16, YTHDF2, YTHDF3, YWHAB, YWHAE, YWHAG, YWHAH, YWHAQ, YWHAZ
Column: 41467_2019_14224_MOESM27_ESM.xlsx-Fig2C-Unnamed_2

Paper: PMC6981206 (part 5 of 6)
